Paper: PMC12271252
Source: Rummagene, which extracts columns of genes from supplementary tables. Genes are given as human symbols even where the study used another organism, and not in the table's order.

Column: 43032_2025_Article_1876.nxml-Table_1-Target_Gene; 43032_2025_Article_1876.nxml-Table_2-Target_Gene
Genes (6): CD14 CXCL8 IL10 IL18 IL1B IL6
